Paper: PMC9559536
Gene lists read by software from the paper's tables and supplementary files (Rummagene). Names were converted to human gene symbols, whatever the organism studied; row order is not kept.

Column: cancers-14-04564.nxml--mRNA
Caption: lncRNA/circRNA-mediated ceRNA networks play an important role in regulating drug resistance of NPC cells (**Table 3**)  CeRNA networks of lncRNA/circRNA-miRNA-mRNA involved in NPC chemosensitivityCPEB2GDPD5SEC61A1IL-25FOXQ1NEK5c-Met
Genes (5): MET NEK5 GDPD5 CPEB2 FOXQ1
